Gene lists read by software from the paper's tables and supplementary files (Rummagene). Names were converted to human gene symbols, whatever the organism studied; row order is not kept.

Genes (52): CDKN1A CDKN1B CDKN2A CFLAR CHMP2B CHMP4B CLN3 CTSB CTSD CTSL CX3CL1 CXCR4 DAPK1 DAPK2 DDIT3 DIRAS3 DLC1 DNAJB1 DNAJB9 DRAM1 EDEM1 EEF2 EEF2K EGFR EIF2AK2 EIF2AK3 EIF2S1 EIF4EBP1 EIF4G1 ERBB2 ERN1 ERO1A FADD FAS FKBP1A FKBP1B FOS FOXO1 FOXO3 GAA GABARAP GABARAPL1 GABARAPL2 GAPDH GNAI3 GOPC GRID1 GRID2 HDAC1 HDAC6 RACK1 SUPT20H
Column: tcr-14-05-2835-supplementary.pdf-0-Unnamed_1

Genes (52): ATG13 ATG14 HGS HIF1A HSP90AB1 HSPA5 HSPA8 HSPB8 IFNG IKBKB IKBKE IL24 IRGM ITGA3 ITGA6 ITGB1 ITGB4 ITPR1 KIF5B KLHL24 LAMP1 LAMP2 MAP1LC3A MAP1LC3B MAP1LC3C MAP2K7 MAPK1 MAPK3 MAPK8 MAPK8IP1 MAPK9 MBTPS2 MLST8 MTMR14 MTOR MYC NAF1 NAMPT NBR1 NCKAP1 NFE2L2 NFKB1 NKX2-3 NLRC4 NPC1 NRG1 NRG2 NRG3 P4HB PARP1 PRKN RUBCN
Column: tcr-14-05-2835-supplementary.pdf-0-Unnamed_3

Genes (5): PEA15 PELP1 PEX14 PEX3 PIK3C3
Column: tcr-14-05-2835-supplementary.pdf-1-Symbol

Genes (5): SQSTM1 ST13 STK11 TBK1 TM9SF1
Column: tcr-14-05-2835-supplementary.pdf-1-Symbol_1

Genes (21): PPP1R15A PRKAB1 PRKAR1A PRKCD PRKCQ PTEN PTK6 RAB11A RAB1A RAB24 RAB33B RAB5A RAB7A RAC1 RAF1 RB1 RB1CC1 RELA RGS19 RHEB RPS6KB1
Column: tcr-14-05-2835-supplementary.pdf-2-PINK1

Genes (21): TNFSF10 TP53 TP53INP2 TP63 TP73 TSC1 TSC2 TUSC1 ULK1 ULK2 ULK3 USP10 UVRAG VAMP3 VAMP7 VEGFA WDFY3 WDR45 WDR45B WIPI1 WIPI2
Column: tcr-14-05-2835-supplementary.pdf-2-TMEM74

Genes (16): BECN1 BID BIRC5 CCL2 CTSB EIF2AK2 HDAC1 IKBKE MAPK1 MAPK3 MAPK8 NAMPT NFKB1 RAC1 TNFSF10 VEGFA
Column: tcr-14-05-2835-supplementary.pdf-2-CXCR4

Paper: PMC12170119
